Paper: PMC11878014
Gene lists read by software from the paper's tables and supplementary files (Rummagene). Names were converted to human gene symbols, whatever the organism studied; row order is not kept.

Column: spectrum.02454-24.nxml-TABLE_1-Biomarker_proteins
Genes (9): RPL28, RPL29, RPL32, RPL34, RPL35, RPS18, RPS19, RPS20, RPS21
